Paper: PMC10570594
Gene lists read by software from the paper's tables and supplementary files (Rummagene). Names were converted to human gene symbols, whatever the organism studied; row order is not kept.

Column: main.nxml--Benchmark
Caption: algorithm with other studied algorithms used on the CEC-BC-2017 test suite is given in **Table 2**  Simulation results of different studied algorithms on the CEC-BC-2017 test suitef1STDf2f3f4F5F6F7F8F9F10
Genes (6): ATP5PF, F10, F5, F7, F8, F9
